Gene lists read by software from the paper's tables and supplementary files (Rummagene). Names were converted to human gene symbols, whatever the organism studied; row order is not kept.

Genes (391): GATAD2A RERE ATF7 ZEB2 ESRRA IRF2 SMARCA5 HINFP GABPB1 PBX2 NONO SRSF3 NCOA6 ZNF407 SAP30 ZNF639 IKZF5 KDM4B ZNF580 HNRNPK FOXP1 MCM2 ZNF395 ZZZ3 MTA1 ZSCAN29 TEAD3 HNF1A RBM14 HES1 ZBTB26 ATF4 SAP130 ELF4 SMAD1 TFAP4 ODR4 ID3 TAF7 SETDB1 TCF7L2 TAL1 DPF2 NFIL3 SRSF9 SMC3 DRAP1 AHR DEAF1 ZNF589 TBL1XR1 SLC38A2 AGO2 SYNCRIP ZBTB33 ZNF24 ZBED5 ZNF644 ZHX2 STAT1 GTF2E2 MXD3 CBX3 HNRNPUL1 SP5 ARID2 ZKSCAN1 MCM7 E2F7 TBX3 CEBPG THRAP3 BRD4 MXI1 MAX MYBL2 MCM3 USF1 RBBP5 BRCA1 THPO MCM5 MNT ZBTB25 ARHGAP35 SCN5A SP1 ZNF584 KRT82 TAF1 MIXL1 BCL6 MYC CREB3 NR2C1 ZBTB8A PAF1 CUX1 E2F6 BCLAF1 HNRNPLL KLF6 ATF2 TERF1 TBP SSRP1 RBM17 SUZ12 THAP1 SERPINH1 E2F8 ZMIZ1 RBM39 MLX CCAR2 RXRB RBFOX2 SKI ZNF148 RUNX1 ILF3 CBFA2T2 CREB3L1 NFE2L1 ZNF512 RFXANK HMGXB4 MGA MLLT1 BMI1 ERF SOX5 ARID1B KLF13 MTA2 YY1 IL5 ATAD2B ADNP JUND AGO1 ATM AFF1 EGR1 SKIL CEBPA E2F1 MEIS2 KLRF1 FLNC ETS2 KDM3A NFKBIZ NRF1 KAT7 NFE2L2 TRH CDC5L MAZ ZNF205 RLF ZNF3 OXA1L TFDP1 KLF11 NFRKB RAD51 MXD4 SMARCB1 ZBED1 SMAD2 ZSCAN9 HDGF SMARCA4 SOX6 L3MBTL2 HCFC1 TAF9B CBX2 NR2F6 MEF2D ZFX RFX3 MAFF TNFRSF1A SREBF1 NFATC3 ZNF316 KMT2B ETV5 TARDBP ZNF652 GABPA ZHX1 MAFG YBX3 DNMT3B ZBTB2 NR4A1 BHLHE40 THAP11 KAT2B HNF4A TGIF2 ELF3 TFE3 NFXL1 ZFP36 ARID3A TCF7 ZNF143 U2AF2 KDM1A MYNN MIER1 TRIM22 ATF3 KAT8 SRSF4 NR0B1 CBX5 EHMT2 DIDO1 XRCC5 KDM5A BCOR LMO1 GTF2F1 RXRA TRIM24 JUN NR2F2 ETV6 ZNF614 STAT5A HNRNPL EZH2 ATF1 TEAD4 ZKSCAN8 RFX1 KLF16 ZNF511 ZBTB5 SIN3B ASH1L EMSY GMEB2 NEUROD1 PSMC3 LRG1 HDAC2 RCOR2 ILK TSC22D4 COPS2 ETS1 ZMYM3 ZNF184 THRA CBFA2T3 CTCF RBM22 EP300 HMG20A RFX5 ZNF740 ARID4B HDAC8 RBPJ BRD9 VEZF1 ZBTB7A NBN HDAC1 HNRNPH1 MEF2A ZC3H11A ZFP91 ZNF318 IRF9 SOX13 UBTF KDM6A CREM NUFIP1 SMAD4 SAFB CREB1 EWSR1 SNRNP70 THRB RBM34 SLC38A1 TEAD1 RNF2 JUNB CHD4 LCORL IKZF1 SAFB2 CHD2 CEBPZ ZNF507 CEBPB NFIA NR2F1 MAFK CBX1 RB1 KLF1 ZNF592 U2AF1 OR2D2 REST DNMT1 SMARCC2 DACH1 XRCC3 BACH1 HDAC6 ZBTB11 ZFP1 TCF12 SRSF7 NFIC SIN3A RELA ELK1 SMAD5 YBX1 GTF2A2 RBM25 ZNF282 NCOA2 ZNF830 RCOR1 ARNT NFYC MYRF CC2D1A NR2C2 RAD21 KLF9 NCOA1 NCOA4 IRF1 ZNF83 GATAD1 ZNF274 ZNF354B ZNF7 FOXA3 ZGPAT LEF1 TEAD2 TAF15 SNIP1 CTBP1 HNF4G TRIP13 SIX5 MIER2 ASH2L ZNF48 ETV4 USF2 NR3C1 ZBTB40 DDX20 MBD2 ZNF280A DMAP1 HLF CHAMP1 SMARCE1 ELF1 MIER3 NCOR1 NFE2 ZNF792 ZFP64 MTA3 HMBOX1 KDM5B ZNF384 ZNF207 TRIM28 HDAC3 E4F1 MITF
Column: supp_gr.259655.119_Supplemental_File_S9.xlsx-K562_TFs-Ensembl_ID
Caption: Supplemental Material

Genes (103): ZNF528 ZNF350 YY1 ZFP28 KLF12 ZNF594 ZNF134 ZNF513 ZNF382 ZNF418 GLI4 ZNF586 ZNF770 ZSCAN30 ZNF549 ZNF22 ZNF213 MZF1 ZNF146 ZNF574 ZNF317 ZNF200 ZNF768 ZNF610 ZBTB48 ZNF250 ZNF563 ZNF774 ZSCAN31 ZBTB6 ZNF582 SP1 KLF10 ZNF324 SP2 MYNN ZNF708 ZNF16 ZNF547 ZFP82 ZNF33A ZNF136 ZNF37A ZBTB42 ZNF449 ZNF784 PRDM1 ZNF175 ZFP64 PRDM6 MAZ ZSCAN22 ZNF524 ZNF692 ZNF816 ZBTB12 ZNF341 ZNF329 ZNF121 ZNF189 ZBTB26 ZNF281 ZNF454 ZNF384 ZNF273 ZNF184 ZNF214 ZNF41 SP4 ZNF543 ZNF490 ZNF419 ZNF680 ZBTB18 KLF7 ZNF467 IKZF3 EGR2 ZNF76 ZNF684 ZNF224 GLIS1 ZNF669 ZNF675 OSR2 KLF15 FEZF1 ZNF34 ZNF394 ZNF320 CTCF ZNF554 ZNF45 ZNF257 ZNF677 ZNF596 ZNF264 ZNF322 ZFP3 ZNF778 SNAI1 ZNF667 EGR3
Column: supp_gr.259655.119_Supplemental_File_S9.xlsx-HEK293_TFs-Ensembl_ID
Caption: Supplemental Material

Paper: PMC7111528
